Paper: PMC11919084
Source: Rummagene, which extracts columns of genes from supplementary tables. Genes are given as human symbols even where the study used another organism, and not in the table's order.

Column: 6580561.f3.pdf-21-IGBP1
Genes (7): CHRDL1, HMGB3, OCRL, OPN1LW, PRPS1, TBX22, TIMM8A
